Paper: PMC9347150 (part 1 of 2)
Gene lists read by software from the paper's tables and supplementary files (Rummagene). Names were converted to human gene symbols, whatever the organism studied; row order is not kept.

Column: 10020_2022_513_MOESM5_ESM.xlsx-common_genes-GENES
Caption: Additional file 5: Table S4. Common differentially expressed genes between SARS-COV-2 infected whole blood and nasopharyngeal samples when compared with healthy controls; Significant biological processes (BPs) molecular functions (MFs), and cellular components (CCs) categories obtained from EnrichR and ToppGene databases; Significant hallmark pathways and enriched pathways acquired by EnrichR and ToppGene databases; The common results of GO-terms and enriched pathways between EnrichR and ToppGene databases
Genes (66): ADAMTS2, ADPRHL1, AP3B2, BAMBI, BIRC5, CACNA1A, CDC20, CDH4, CMPK2, COL23A1, CXCL10, DAAM2, EPSTI1, GALNT14, GPRIN1, GTF2H2C, GTSE1, HBA1, HP, IFI27, IFI44, IFI44L, IFI6, IFIT3, IFITM10, IFITM3, IL27, INHBB, INSL3, ISG15, ITGAD, KIFC1, KLHDC8B, LGSN, MATCAP1, MYO15A, MYO16, NFASC, NOTCH3, NRIP2, NT5DC2, OAS3, OASL, OLR1, OPLAH, PIF1, PKD1L1, PKMYT1, PLK1, PTH2R, PYCR1, RAD51, RGL3, RNF182, RSAD2, SERPING1, SH3TC2, SHISA4, SLCO4A1, SORCS2, SPATS2L, TICRR, TMEM158, TRIM69, TRPM4, USP18

Column: 10020_2022_513_MOESM5_ESM.xlsx-significant_GO_terms_ToppGene-Unnamed_21
Genes (12): ADPRHL1, CMPK2, HBA1, IL27, INHBB, LGSN, NRIP2, OPLAH, PIF1, PTH2R, RAD51, USP18

Column: 10020_2022_513_MOESM4_ESM.xlsx-DEGs_COVID_vs_other_conditions-DEGs_in_COVID-19_vs_HC
Caption: Additional file 4: Table S3. Differentially expressed genes, significant biological processes (BPs) molecular functions (MFs), and cellular components (CCs) categories obtained from EnrichR and ToppGene databases; Significant hallmark pathways and enriched pathways acquired by EnrichR and ToppGene databases; The common results of GO-terms and enriched pathways between EnrichR and ToppGene databases when nasopharyngeal transcriptome of COVID-19 compared with that of healthy controls/non-viral acute respiratory illnesses (ARIs)/other viral ARIs
Genes (1935): ABCA3, ABCA4, ABCB6, ABCB8, ABCC2, ABCC3, ABHD12, ABLIM2, ABTB1, ABTB2, ACAD10, ACADS, ACAP3, ACBD4, ACE, ACHE, ACOT7, ACP5, ACSM1, ACTL10, ACVRL1, ADA, ADAMTS12, ADAMTS13, ADAMTS16, ADAMTS2, ADAMTS3, ADAMTS6, ADAMTS7, ADAMTS8, ADAMTSL1, ADAMTSL2, ADARB1, ADAT3, ADCK1, ADCK5, ADCY5, ADD2, ADGRG3, ADGRG6, ADIRF, ADISSP, ADPRH, ADPRHL1, ADRA2A, ADRB1, AGBL5, AGPAT2, AGPAT4, AHDC1, AIF1L, AIFM3, AK1, AKR7A3, AKT1, ALDH16A1, ALDH4A1, ALDH5A1, ALDOC, ALK, ALKBH1, ALKBH4, ALKBH7, ALOX15B, AMER3, AMH, AMN, ANAPC2, ANGPTL2, ANGPTL4, ANKHD1, ANKRD12, ANKRD13B, ANKRD39, ANKRD65, ANO1, ANO7, ANO8, ANO9, AOC1, AOC2, AOX1, AP3B1, AP3B2, AP5Z1, APC2, APCDD1L, APOL4, APOL6, APRT, AQP1, AQP2, AR, ARAP2, ARAP3, ARC, ARFGAP1, ARFGAP3, ARHGAP15, ARHGAP19, ARHGAP21, ARHGAP33, ARHGEF16, ARHGEF17, ARHGEF19, ARHGEF40, ARID4B, ARL17B, ARL4D, ARL5A, ARMC5, ARRDC1, ARRDC3, ARSA, ARVCF, ASB13, ASB16, ASCL2, ASGR1, ASIC3, ASMTL, ASPG, ASPSCR1, ATF7IP, ATOH8, ATP2A1, ATP2A2, ATP2A3, ATP6V0A1, ATRX, AURKAIP1, AXIN1, AZIN1, B2M, B3GAT3, B3GNT4, B3GNT8, B4GALT2, B4GALT7, B9D2, BACC1, BAIAP2L2, BAMBI, BAZ1A, BAZ2B, BBC3, BBLN, BCAM, BCAN, BCAT2, BCL2A1, BCL2L14, BCL7B, BCL7C, BCLAF1, BCO2, BDKRB2, BEND5, BEST2, BEST3, BEST4, BFSP1, BIK, BIRC3, BIRC5, BLM, BLOC1S4, BLOC1S5, BMP1, BMP7, BMP8B, BNC1, BOK, BOLA1, BOLL, BOP1, BRAT1, BRICD5, BRSK2, BSN, BSPRY, BST2, BZW1, C11orf21, C11orf52, C12orf57, C15orf61, C15orf62, C16orf86, C19orf33, C1orf122, C1orf216, C2CD4A, C2CD4D, C2orf72, C4BPA, C8orf82, C9orf50, CA11, CABLES1, CABP1, CACFD1, CACNA1A, CACNA1C, CACNA1G, CACNA1H, CACNA2D4, CACNB1, CACNG4, CADM4, CALCOCO2, CALML3, CAMK1, CAMK2B, CAPN10, CAPN12, CAPN14, CAPN15, CAPN8, CAPN9, CARD14, CARD16, CARNS1, CASKIN1, CASKIN2, CASP1, CASP4, CAST, CBLC, CBX8, CCDC102A, CCDC122, CCDC124, CCDC144A, CCDC146, CCDC169, CCDC183, CCDC184, CCDC186, CCDC22, CCDC24, CCDC30, CCDC50, CCDC61, CCDC73, CCDC91, CCHCR1, CCL4, CCNA1, CCNB1IP1, CCNF, CCNO, CCR2, CCZ1B, CD109, CD207, CD2BP2, CD46, CD82, CD99, CDAN1, CDC20, CDC34, CDC42EP5, CDH22, CDH24, CDH4, CDHR2, CDHR5, CDIPT, CDK9, CDKN2A, CDPF1, CDR2L, CDT1, CEACAM21, CEBPA, CELF4, CELF5, CELF6, CELSR2, CENPN, CEP131, CEP170B, CEP295NL, CEP72, CERS3, CERS5, CFH, CHAD, CHADL, CHCHD1, CHD1, CHD9, CHMP1A, CHMP5, CHN1, CHORDC1, CHPF, CHRD, CHRNB2, CHRNE, CHST1, CHST2, CHST7, CHTF18, CIB2, CIDEB, CITED4, CLCF1, CLCN2, CLCN7, CLEC17A, CLEC2B, CLMB, CLTB, CLTCL1, CMAS, CMC4, CMPK2, CMSS1, CMTM3, CNGB1, CNGB3, CNKSR1, CNNM1, CNPPD1, CNTD1, CNTNAP5, CNTRL, COCH, COL14A1, COL15A1, COL18A1, COL1A2, COL20A1, COL23A1, COL4A2, COL4A3, COL4A4, COL6A2, COL6A3, COL6A6, COL8A2, COL9A2, COL9A3, COLGALT2, COMMD5, COMP, COMTD1, COPA, COPZ2, CORO2B, CORO6, COX14, COX6B2, COX7A1, COX7A2L, COX7C, COX8A, CPAMD8, CPB1, CPE, CPEB1, CPNE5, CPNE7, CPOX, CPSF4, CPTP, CRABP2, CRACR2B, CRAT, CRB3, CREB3L4, CREBRF, CREG2, CRELD2, CRIP1, CRYBB3, CRYL1, CSAD, CSDC2, CSDE1, CSGALNACT1, CSNK1E, CSNK1G2, CSPG4, CSPG5, CTAGE1, CTIF, CTNNB1, CTNNBIP1, CTNS, CTSF, CTSS, CTU1, CUBN, CUL4A, CXCL10, CXCL11, CXCL12, CXCL9, CYB561D2, CYC1, CYLD, CYP11A1, CYP17A1, CYP1A2, CYP26A1, CYP2A7, CYP2W1, CYP4A11, CYP4A22, CYP4F12, CYSLTR1, CYYR1, D2HGDH, DAAM2, DAGLA, DAPK3, DARS2, DBNDD1, DBP, DCAF4, DCLRE1B, DCST1, DCST2, DCXR, DDN, DDR1, DDX39B, DDX60, DDX60L, DEGS1, DEPTOR, DERL3, DGAT1, DGCR6L, DGKQ, DHCR7, DHRS11, DHRS7B, DIAPH2, DISP2, DKK3, DLG4, DLGAP3, DLK2, DMBT1, DMTN, DNAAF19, DNAH2, DNAJC22, DNAJC30, DNASE1L2, DND1, DNLZ, DNM1, DNPH1, DOHH, DOK7, DOLPP1, DPF1, DPM3, DPP6, DPYSL5, DRD4, DSC3, DTX1, DTX3L, DTYMK, DUSP7, DUSP8, DVL1, DYNLT4, E2F6, EBF4, ECI1, ECSIT, EDF1, EEF1A1, EEFSEC, EFCC1, EFNA2, EFNA3, EFNB1, EFS, EGFL7, EGFLAM, EGR1, EHD2, EIF2AK2, EIF4A1, EIF4A2, EIF4E, EIF4EBP1, ELAVL2, ELAVL3, ELF1, ELMO3, EMB, EMC2, EMC6, EME2, EML3, ENDOG, ENPP1, ENTPD2, ENTREP1, EPGN, EPHA1, EPHA10, EPHB3, EPHB4, EPHB6, EPS8L3, EPSTI1, ERAP2, EREG, ERGIC2, ESAM, ESCO1, ESR1, ESRRA, ESYT3, ETNK2, ETV4, ETV5, EVA1B, EVI2B, EXOC3L4, EXOSC4, EXOSC5, EYA2, F12, FA2H, FAAH, FAAP20, FAM110A, FAM110B, FAM124B, FAM135B, FAM168B, FAM171A2, FAM20C, FAM229A, FAM3A, FAM3B, FAM47E, FAM53A, FASTK, FASTKD4, FAT3, FBL, FBLIM1, FBXL15, FBXL16, FBXL19, FBXL6, FBXL8, FBXO10, FBXO11, FBXO2, FBXO31, FBXO44, FCGR3A, FCHO1, FCRL1, FCRL5, FDXR, FEZF1, FFAR1, FFAR4, FGD1, FGD5, FGF23, FGFBP1, FGFBP3, FGFR1, FGFR3, FGFR4, FIS1, FITM2, FIZ1, FKBP2, FKBP8, FLYWCH1, FLYWCH2, FMN2, FN3K, FNDC3A, FOLR1, FOXA3, FOXD2, FOXO6, FPGT, FRAT1, FRMD5, FRMD6, FRMPD1, FRMPD3, FSBP, FSCN1, FSCN2, FTH1, FTSJ1, FUT1, FYTTD1, FZD1, FZD2, FZD8, FZR1, GAA, GABBR1, GABPB1, GADL1, GALE, GALNT14, GAPT, GAR1, GARIN5A, GAS1, GAS2L3, GAS6, GATA2, GATA6, GBP1, GBP2, GBP3, GBP4, GBP5, GCAT, GCC2, GCDH, GCHFR, GDI2, GDPD3, GDPD5, GET4, GFER, GGN, GHRL, GIGYF1, GIMAP4, GIMAP5, GJB3, GJB5, GJC1, GJC2, GJD3, GLI1, GLI4, GLIS2, GLRX2, GLRX5, GLTPD2, GLYCTK, GNA15, GNAI1, GNAO1, GNB3, GNGT2, GOLGA4, GOLGA7B, GOLGB1, GOLT1A, GP5, GPAA1, GPC1, GPER1, GPIHBP1, GPN2, GPR132, GPR146, GPR153, GPR161, GPR162, GPR173, GPR25, GPR39, GPR61, GPR63, GPR65, GPRC5C, GPRIN1, GRID2IP, GRIN1, GRIN2B, GRIN2D, GRIN3A, GRIP2, GRM3, GRM4, GRM6, GRTP1, GSDMD, GSS, GSTZ1, GTF2H2, GTF2H2C, GTF3C4, GTF3C5, GTPBP3, GTSE1, GUCA1B, GYG2, HABP4, HACL2, HADHA, HAGHL, HAPLN4, HAUS7, HBA1, HCFC1R1, HCN3, HDDC3, HDHD3, HECW1, HELB, HELZ, HERC5, HERC6, HES2, HES6, HEXIM2, HGH1, HIC1, HIF1A, HINT2, HMCN2, HMGB1, HNRNPA1, HNRNPC, HNRNPH2, HNRNPK, HOMER3, HOXB2, HP, HPDL, HPS5, HPS6, HPX, HRC, HSD17B1, HSF4, HSP90AA1, HSP90AB1, HSP90B1, HSPA12A, HSPB7, HSPE1, HSPH1, HTN1, HTN3, HTRA2, HYAL2, HYPK, ICAM5, ID1, ID3, IDUA, IFI16, IFI27, IFI27L1, IFI27L2, IFI44, IFI44L, IFI6, IFIT1, IFIT2, IFIT3, IFIT5, IFITM1, IFITM10, IFITM3, IFT70A, IGFLR1, IGHMBP2, IGSF1, IGSF9, IGSF9B, IKBIP, IKZF3, IL11RA, IL17RE, IL27, IL6, IL7R, INAFM1, INAFM2, INHBB, INPP5A, INPP5J, INSL3, IPO11, IPPK, IQSEC2, IQSEC3, IRAK1, IRF1, IRF2BP1, IRF9, ISG15, ISOC1, ISYNA1, ITGAD, ITGB4, ITIH3, ITPKA, ITPKC, JAG2, JAKMIP1, JAKMIP3, JMJD7, JMJD8, JMY, JPH1, JPH3, JRK, KANK3, KANTR, KAZALD1, KBTBD6, KCNA7, KCNC1, KCNC3, KCNG1, KCNG2, KCNH3, KCNIP3, KCNJ1, KCNJ5, KCNJ6, KCNK10, KCNK5, KCNMB4, KCNN2, KCNN4, KCNQ3, KCNS3, KCNT1, KCP, KCTD1, KCTD15, KCTD17, KDF1, KDM7A, KHDRBS2, KIAA1143, KIF1A, KIF21A, KIF22, KIF26B, KIF5B, KIF7, KIFC1, KIFC2, KLC3, KLF11, KLF13, KLF16, KLHDC8A, KLHDC8B, KLHL14, KLHL17, KLHL22, KLHL25, KLHL26, KLHL29, KLHL31, KLHL33, KLK4, KLRK1, KMO, KMT2C, KMT2E, KPNA3, KPNA5, KRT14, KRT5, KRT6B, KRT7, KTN1, LAD1, LAGE3, LAMA5, LAMB2, LAMP3, LAMTOR4, LAMTOR5, LAP3, LARP6, LARP7, LAT, LBX2, LCN12, LCP2, LDHD, LENG8, LENG9, LETM1, LFNG, LGALS1, LGSN, LIME1, LIN37, LIN7B, LIPE, LLGL1, LLGL2, LMBRD1, LMF2, LMNA, LMNB2, LMNTD2, LMOD1, LMTK3, LNP1, LNX2, LONP1, LOXHD1, LOXL1, LOXL4, LPA, LPAR1, LPAR6, LRFN4, LRP3, LRP4, LRR1, LRRC14, LRRC26, LRRC47, LRRC75A, LRRC8D, LRRC8E, LRRIQ1, LTB4R, LTB4R2, LTBP4, LTC4S, LTK, LY6D, LY6H, LYPD1, LYPD3, LYSMD4, LZTS2, LZTS3, MACROD1, MAEA, MAFG, MAFK, MALSU1, MAMDC4, MAMLD1, MAMSTR, MAN1C1, MAP10, MAP1LC3B, MAP2K7, MAP3K10, MAP3K2, MAP3K6, MAPK12, MAPK8IP2, MASP2, MAST1, MATCAP1, MATN2, MATR3, MB, MBD5, MBD6, MBNL1, MC1R, MCAT, MCHR1, MDFI, MDGA1, MEA1, MED22, MEF2B, MEGF10, MEGF6, MEGF8, MESP1, MEX3A, MEX3D, MFAP3L, MFGE8, MFHAS1, MFSD6L, MGAT4C, MGMT, MIB2, MIEF2, MIER1, MIPOL1, MIS18A, MKRN3, MLC1, MMP15, MMP21, MMP28, MN1, MNDA, MNMIP1, MOB1B, MOB2, MOG, MOGS, MORF4L1, MORN4, MOSPD3, MPG, MPND, MPP3, MPPED2, MPV17L2, MRC2, MRM1, MRO, MROH6, MROH7, MRPL12, MRPL28, MRPL38, MRPL4, MRPL41, MRPL53, MRPL54, MRPL55, MRPS12, MRTO4, MSI1, MSR1, MST1, MST1R, MSX1, MT3, MTCP1, MTFP1, MTG1, MTG2, MTNR1A, MTPN, MTUS2, MUC17, MUC3A, MUSK, MX1, MX2, MXRA8, MYBL2, MYBPC3, MYC, MYCBP, MYDGF, MYG1, MYH11, MYH7B, MYL12A, MYNN, MYO15A, MYO16, MYO1C, MYOM1, MYOM2, MYPOP, MYRFL, MYT1, MZT2A, N4BP2L2, N4BP3, NAALAD2, NACA, NACC2, NAGLU, NAIF1, NALCN, NALF1, NAMPT, NAPRT, NBN, NBPF12, NBPF14, NBPF9, NCAPH, NCLN, NCOA1, NDNF, NDUFA1, NDUFA11, NDUFB11, NDUFB6, NDUFB7, NECAB3, NEGR1, NEIL2, NEK7, NELFB, NEMF, NEU4, NEURL1, NEURL1B, NEURL2, NEURL4, NEUROD2, NFASC, NFAT5, NFATC4, NHP2, NIPBL, NKPD1, NLE1, NLGN2, NLRP6, NLRX1, NME2, NME3, NMNAT3, NMU, NOC4L, NOPCHAP1, NOS1, NOTCH3, NOVA2, NOXA1, NPAP1, NPAS3, NPAT, NPDC1, NPEPL1, NPIPA7, NPIPB15, NPIPB4, NPIPB9, NPM1, NPM3, NPTXR, NR2F6, NRG1, NRG2, NRIP2, NSA2, NSG1, NT5C, NT5C3A, NT5C3B, NT5DC2, NTHL1, NTMT1, NTRK3, NUAK1, NUB1, NUBP2, NUCB2, NUDT1, NUDT16L1, NUDT18, NUDT8, NUFIP2, NXN, NXPH3, OAF, OAS2, OAS3, OASL, ODF2L, OGFOD2, OGFOD3, OIP5, OLR1, OMA1, OMG, ONECUT1, OPLAH, OPRD1, OR4D1, OR52A1, OR5A1, OR7A5, ORAI3, ORC4, OSBPL7, OTUB2, OTUD1, OTUD4, OVOL2, OXLD1, OXTR, P3H4, P4HB, PACS2, PACSIN3, PADI1, PAFAH1B3, PAFAH2, PAK6, PALD1, PALM3, PAM16, PANK4, PAOX, PAQR4, PAQR6, PAQR7, PARP14, PARP8, PARP9, PAX3, PAX8, PC, PCBP2, PCBP4, PCDH12, PCDHGA6, PCDHGB2, PCDHGC3, PCED1A, PCGF2, PCGF5, PCSK1, PCSK2, PDF, PDGFA, PDGFD, PDLIM3, PDRG1, PDZD7, PEX10, PEX16, PEX39, PFAS, PGAM1, PGAP3, PGP, PHACTR3, PHEX, PHF24, PHIP, PHLDA2, PHLDA3, PHOSPHO1, PIAS1, PIAS4, PIDD1, PIF1, PIGT, PIGZ, PIK3C2A, PIK3R2, PILRB, PIN1, PINK1, PIP5KL1, PITPNM2, PIWIL2, PKD1L1, PKMYT1, PKN3, PKP3, PLA2G4F, PLCD1, PLCD3, PLD5, PLEKHA2, PLEKHA5, PLEKHG4, PLEKHH3, PLEKHN1, PLK1, PLK5, PLSCR1, PLXNB3, PMEPA1, PMF1, PMVK, PNISR, PNLDC1, PNLIPRP1, PNPT1, POC1A, PODXL2, POLR1H, POLR2F, POLR2J3, POLR2L, POLRMT, POMGNT2, POMT2, POP7, POTEC, POU3F1, PPAN, PPARD, PPEF2, PPIG, PPM1F, PPP1CA, PPP1R14B, PPP1R16A, PPP1R1B, PPP1R35, PPP1R37, PPP1R3E, PPP1R3F, PPP2R5C, PPP4C, PRADC1, PRDM16, PRDM6, PRDM8, PRDX4, PRELID2, PRICKLE4, PRKAR1B, PRKCD, PRKG1, PRMT6, PRMT8, PROB1, PROCR, PROM2, PROX1, PRR12, PRR18, PRR9, PRRT1, PRRT2, PRSS36, PRSS53, PRX, PSD, PSMA2, PSMA4, PSMG1, PSMG3, PTCHD1, PTDSS2, PTGES, PTGS1, PTH2R, PTK6, PTP4A3, PTPN5, PTPRC, PTPRU, PUS1, PUSL1, PVRIG, PWWP2B, PXMP2, PXMP4, PYCR1, PYGB, PYROXD1, PYROXD2, PYURF, QDPR, R3HCC1, RAB11A, RAB11B, RAB25, RAB26, RAB40C, RABAC1, RABEP2, RABGAP1L, RABGGTA, RAC3, RAD51, RAD54L, RADIL, RAI1, RAMP1, RAPGEF3, RAPSN, RARRES2, RASA4, RASAL1, RASGEF1A, RASL11A, RASSF7, RAX2, RBBP8NL, RBP1, RCN3, RD3, RDH14, RECK, RECQL4, REEP2, REEP4, REEP6, RELN, REST, REXO1, REXO4, RFNG, RFX1, RGL3, RGMA, RGPD5, RGPD6, RGPD8, RGS1, RHBDD3, RHBDF1, RHOD, RHOV, RICTOR, RIGI, RIN1, RNF125, RNF150, RNF182, RNF208, RNF213, RNF215, RNF224, ROM1, ROMO1, RPAP2, RPL12, RPL21, RPL23A, RPL26, RPL6, RPP21, RPP25, RPP25L, RPRM, RPS19BP1, RPS27, RPS27A, RPTOR, RPUSD1, RRAD, RRP1, RRP9, RRS1, RSAD2, RSBN1L, RSPH10B, RSPH10B2, RTN4RL1, RYR1, RYR2, S100A1, S100A11, S100A2, S100A5, S1PR5, SAC3D1, SACK1C, SACK1E, SACK1G, SACK1H, SAG, SALL3, SAMD10, SAMD14, SAMD9, SAMD9L, SAMHD1, SAMSN1, SAPCD2, SARDH, SAXO1, SCAF11, SCAMP5, SCAND1, SCARF2, SCGB3A1, SCGB3A2, SCN2B, SCRN2, SCUBE1, SCUBE3, SCX, SDC1, SDF2L1, SDHAF1, SDR16C5, SDR39U1, SDSL, SEC14L5, SEC22A, SEC61A2, SEC61B, SELL, SEMA3B, SEMA4C, SEMA4G, SEMA5B, SEMA6C, SERF1B, SERPING1, SERTAD1, SEZ6, SF3B1, SF3B5, SFN, SFTPB, SGIP1, SGK3, SH2B1, SH3GL1, SH3TC2, SHANK3, SHB, SHC3, SHF, SHH, SHISA4, SHISA6, SHISA8, SHROOM1, SIAE, SIRT6, SIVA1, SIX5, SKI, SKIL, SKP1, SLAIN1, SLAMF7, SLC12A5, SLC16A11, SLC16A13, SLC16A8, SLC17A9, SLC18B1, SLC22A17, SLC22A2, SLC24A3, SLC25A10, SLC25A20, SLC25A26, SLC25A29, SLC25A42, SLC26A1, SLC26A11, SLC26A6, SLC27A4, SLC29A1, SLC29A2, SLC29A3, SLC2A4RG, SLC2A8, SLC2A9, SLC33A2, SLC34A2, SLC34A3, SLC35B3, SLC35G2, SLC37A4, SLC38A12, SLC39A13, SLC39A7, SLC3A1, SLC46A1, SLC4A3, SLC52A2, SLC67A1, SLC6A1, SLC8A2, SLC9A3, SLC9A5, SLCO1A2, SLCO2A1, SLCO3A1, SLCO4A1, SLCO5A1, SLFN12L, SLFNL1, SLIT3, SLITRK5, SLK, SLTM, SLX1A, SLX4IP, SLX9, SMAD6, SMAD7, SMCHD1, SMG9, SMIM22, SMIM3, SMN1, SMN2, SMOX, SMPD4, SMTN, SMTNL2, SNCG, SNTA1, SNX15, SNX21, SOCS2, SOD2, SORCS2, SOS1, SOWAHA, SOWAHB, SOX12, SOX15, SOX7, SOX9, SP100, SP110, SP6, SPAG4, SPARC, SPAST, SPATA20, SPATA31G1, SPATC1L, SPATS2L, SPHK1, SPHK2, SPI1, SPIN2A, SPNS1, SPNS2, SPON2, SPRN, SPSB3, SPTB, SPTBN4, SRC, SRGN, SRM, SRMS, SRRM5, ST13, ST3GAL4, ST3GAL5, ST8SIA5, STAB1, STAB2, STAP2, STARD4, STAT1, STBD1, STK11, STK25, STK32A, STK32C, STRIP2, SUB1, SULT1B1, SULT2B1, SUPT3H, SURF1, SUSD2, SUV39H1, SVOP, SYCE1L, SYNCRIP, SYP, SYT12, SYT8, TACR1, TADA1, TAF1C, TAF6L, TAGLN, TAL1, TAMALIN, TAOK1, TAS1R3, TAX1BP3, TBC1D10A, TBC1D17, TBKBP1, TBL3, TBX1, TCF24, TCP10L, TDRD12, TEAD3, TELO2, TENM1, TEX9, TFB1M, TFPT, TGFBR3L, TGM1, THAP4, THAP7, THEM6, THOC6, TICRR, TIGD3, TIMM13, TIMM8A, TIMP3, TINAGL1, TINCR, TK1, TLL1, TLL2, TLR9, TM7SF2, TMC3, TMCO5A, TMED7, TMEM102, TMEM121, TMEM139, TMEM141, TMEM151B, TMEM158, TMEM160, TMEM161A, TMEM177, TMEM182, TMEM187, TMEM200C, TMEM201, TMEM203, TMEM204, TMEM212, TMEM222, TMEM238, TMEM265, TMEM37, TMEM45A, TMEM54, TMEM63C, TMEM86B, TMEM91, TMIGD2, TMPRSS9, TNFRSF11A, TNFRSF18, TNFRSF19, TNFSF10, TNFSF12, TNFSF13B, TNK1, TNK2, TNNI2, TNXB, TOR2A, TOR4A, TP53I13, TP53I3, TPGS1, TPH2, TPO, TPR, TPRN, TPSB2, TRAF2, TRAF7, TRAPPC3, TRAPPC3L, TRAPPC5, TRAPPC6A, TRIM17, TRIM22, TRIM34, TRIM47, TRIM69, TRIM7, TRIM8, TRIM9, TRIP12, TRIP6, TRMT61A, TRNP1, TRPM4, TRPM5, TRPV1, TRPV2, TRPV6, TRUB2, TSEN2, TSNARE1, TSPAN11, TSPAN12, TSPAN17, TSPAN4, TSPAN9, TSPO, TSPYL6, TSR3, TSSC4, TSSK6, TST, TUBB6, TULP1, TUSC1, TVP23B, TWF1, TXNDC17, TXNIP, TXNRD2, TYSND1, U2SURP, UAP1L1, UBALD1, UBAP1L, UBC, UBL4A, UBXN1, UBXN6, UCN3, UHMK1, UNC119, UNC13C, UNC45B, UNC5B, UNC5C, UNKL, UPK3B, UQCC3, UQCC4, UQCRB, UROD, USH1G, USP15, USP16, USP18, USP33, USP34, USP5, USP8, VARS2, VASH2, VASN, VIPR2, VKORC1L1, VMAC, VMO1, VPS16, VPS51, VSIG2, VSTM4, VWA1, VWC2, VWCE, VWF, WDR4, WDR62, WDR83, WDR86, WFIKKN1, WIZ, WNT3, WT1, XAF1, XDH, XIRP1, XKR6, XKR8, XRN1, XXYLT1, XYLB, YBX2, YDJC, YIPF2, YJEFN3, YPEL1, YWHAZ, ZBED3, ZBP1, ZBTB1, ZBTB12, ZBTB16, ZBTB45, ZBTB46, ZC3H11D, ZC3H12A, ZC3H12B, ZC3HAV1, ZDHHC24, ZDHHC8, ZFYVE16, ZFYVE19, ZIC1, ZMYND15, ZMYND19, ZNF114, ZNF121, ZNF174, ZNF205, ZNF207, ZNF212, ZNF219, ZNF280B, ZNF282, ZNF316, ZNF324, ZNF324B, ZNF358, ZNF408, ZNF414, ZNF428, ZNF471, ZNF48, ZNF485, ZNF497, ZNF503, ZNF512B, ZNF513, ZNF517, ZNF524, ZNF575, ZNF579, ZNF593, ZNF628, ZNF638, ZNF654, ZNF667, ZNF682, ZNF696, ZNF697, ZNF703, ZNF784, ZNF787, ZNF830, ZNF831, ZNF837, ZNF845, ZNFX1, ZNHIT2, ZNRF1, ZP2, ZSCAN1, ZSWIM4

Column: 10020_2022_513_MOESM4_ESM.xlsx-DEGs_COVID_vs_other_conditions-DEGs_in_COVID-19_vs_non-viral_ARIs
Genes (1405): A4GALT, AADACL2, AAMDC, AAMP, AASS, ABCA2, ABCA5, ABCA7, ABCC3, ABCC4, ABCF3, ABCG1, ABHD12B, ABHD16A, ABHD3, ABHD5, ABT1, ABTB1, ACAA1, ACAP3, ACBD4, ACBD6, ACOX3, ACP6, ACSBG1, ACSF2, ACTR1B, ADAM17, ADAM22, ADCY6, ADGRA3, ADGRE3, ADGRV1, ADH6, ADIRF, ADM, ADPRHL1, ADRA2A, AGAP3, AGBL2, AGK, AGPAT2, AGTRAP, AHDC1, AIG1, AK1, AK8, AKR7A2, ALDH1A2, ALDH7A1, ALG5, ALG6, ALKBH7, ALS2CL, AMDHD2, AMPD2, ANAPC11, ANKDD1B, ANKH, ANKRD23, ANKRD35, ANKRD37, ANKRD39, ANKRD65, ANKS1A, ANO1, ANO10, ANOS1, ANPEP, AP1M2, AP1S1, AP5Z1, APBB3, APH1B, APMAP, APRT, AQP7, ARAP3, ARF5, ARFGAP1, ARHGAP29, ARHGEF17, ARHGEF18, ARHGEF4, ARHGEF40, ARHGEF5, ARL16, ARL3, ARMC7, ARMCX4, ARPC1A, ARSD, ARVCF, ASB13, ASIC1, ASL, ASMTL, ASPSCR1, ATAD3A, ATG9B, ATL1, ATP13A3, ATP2A3, ATP2C2, ATP6V0A4, ATP6V0B, ATP6V1C2, ATP7A, ATP8B1, AURKAIP1, AZGP1, B3GALNT1, B3GALT4, B9D1, BATF2, BAX, BBC3, BBS10, BCAM, BCAP31, BCKDK, BCL10, BCORL1, BCS1L, BEST4, BICD2, BIN3, BIVM, BMP1, BNIPL, BPHL, BRAT1, BRMS1, BST2, BTD, BTG4, C11orf97, C12orf57, C12orf75, C14orf132, C15orf62, C16orf89, C17orf58, C19orf53, C1QB, C1RL, C1orf141, C1orf35, C1orf56, C2orf15, C5orf63, C6orf136, C9orf72, CA11, CACNB1, CACNB2, CACNB3, CACNG6, CADM4, CALD1, CAMLG, CAMSAP3, CANT1, CAP2, CAPN8, CAPN9, CAPSL, CARD14, CASK, CAT, CATIP, CBFB, CBLB, CBLC, CBX7, CBY1, CCDC12, CCDC124, CCDC137, CCDC171, CCDC28A, CCDC28B, CCDC57, CCDC7, CCDC8, CCDC82, CCHCR1, CCNH, CCNJL, CCNO, CCR1, CCS, CD151, CD164L2, CD207, CD300E, CD58, CD59, CD9, CD99, CD99L2, CDADC1, CDAN1, CDC34, CDC42EP5, CDHR4, CDKN2A, CDNF, CEBPG, CELSR2, CEP131, CEP68, CEP85, CERK, CES1, CETN3, CFAP144, CFAP184, CFAP92, CFAP95, CFAP96, CFAP99, CFTR, CHAD, CHCHD1, CHCHD10, CHCHD6, CHD1L, CHD4, CHIC2, CHID1, CHKA, CHLSN, CHPF, CHPF2, CIB1, CIMIP2B, CITED4, CLCA2, CLCN7, CLDN10, CLDN3, CLDN7, CLEC19A, CLHC1, CLN8, CLPTM1L, CLSTN1, CLTB, CMBL, CMC1, CMPK2, CMTM4, CNFN, CNGA4, CNOT12, CNPPD1, CNTNAP3, CNTROB, COIL, COL18A1, COL21A1, COL4A2, COL4A5, COL4A6, COL6A6, COL9A2, COPA, COX17, COX19, COX6C, COX7B, COXFA4, CPE, CPOX, CPSF1, CPT1A, CRACR2B, CRADD, CREB3L4, CRIP1, CRIPT, CRTC1, CRYL1, CSAD, CSNK2A1, CTC1, CTCF, CTIF, CTNNB1, CTXN1, CXCL10, CXCL11, CXCL9, CYB5D2, CYB5R1, CYBA, CYBRD1, CYC1, CYP11A1, CYP20A1, CYP27A1, CYP2A13, CYP2A6, CYP2A7, CYP2D6, CYP2U1, CYP4A11, CYSRT1, D2HGDH, DAPK3, DARS2, DAW1, DAZAP1, DBI, DBN1, DCDC2B, DCTN3, DCUN1D2, DDAH2, DDB2, DDIT4, DDR1, DDX60, DDX60L, DEGS2, DEK, DEPTOR, DGCR2, DGKA, DHCR24, DHCR7, DHPS, DHRS12, DHRS7, DLEU7, DMAP1, DMBT1, DMKN, DMTN, DMWD, DNAJB11, DNAJB12, DNAJB2, DNAJB5, DNAJC22, DNAJC25, DNAJC30, DNAL4, DNALI1, DNER, DNM1, DNPH1, DOK4, DONSON, DPCD, DPH1, DPP7, DRC12, DRD2, DSC2, DSCAML1, DSE, DVL1, DVL2, DYNC2H1, DYNLRB2, DYNLT2B, DYNLT4, DYNLT5, DYRK3, E4F1, EBP, EBPL, ECH1, ECI1, EDF1, EFNA1, EFNA5, EFNB2, EID3, EIF1B, EIF2B4, EIF2B5, EIF2D, EIF3CL, ELF5, ELL, ELMO3, ELMOD2, ELN, ELP4, EMC7, EMG1, EML3, EML6, ENGASE, ENKD1, ENO2, ENO4, EPHA1, EPHA4, EPHB3, EPHB4, EPM2A, EPPIN, EPSTI1, ERCC3, ERCC5, ERF, ERICH1, ERO1B, ESPN, ESRRA, EXD2, F2R, F5, FA2H, FABP6, FAM161B, FAM174A, FAM185A, FAM227B, FAM3B, FAM3D, FAM43A, FAM86B1, FAN1, FANCC, FBP1, FBXL19, FBXO2, FBXO31, FBXO46, FCER1A, FCGR3A, FCGRT, FDPS, FDXR, FER1L5, FGFR3, FHIP1B, FHOD3, FIS1, FKBP2, FKBP9, FMO5, FN1, FN3K, FN3KRP, FOXO4, FOXQ1, FOXRED1, FPGS, FRMD8, FRMPD2, FURIN, FUT1, FXN, FZD4, FZR1, G6PC3, GAA, GABRD, GADD45A, GAL3ST2, GALE, GALNT11, GALNT2, GAR1, GAS2L2, GAS6, GBE1, GBP1, GBP4, GBP5, GCDH, GEMIN7, GET4, GGT7, GIGYF1, GIMAP4, GINM1, GIPC1, GIPR, GJB3, GJD3, GLB1L2, GLDN, GLTPD2, GLYCTK, GMEB2, GNAI1, GNAL, GNAZ, GNE, GNPTG, GOLGA8B, GOSR2, GPAA1, GPC1, GPM6B, GPR87, GPRC5C, GPSM2, GRAMD4, GRB10, GRIN3B, GSDMD, GSS, GSTA3, GSTM4, GTF2H5, GTPBP6, GUCY2C, HABP4, HACL2, HADH, HADHA, HAGHL, HAUS4, HDAC8, HDDC3, HEBP1, HECW2, HERC5, HERC6, HGSNAT, HID1, HINT2, HIVEP3, HLTF, HMGCS2, HNRNPA1L2, HS6ST1, HSD11B2, HSD17B13, HSF4, HSPA12A, HSPA1A, HSPA2, HSPBAP1, ICAM3, IDNK, IDO1, IER3, IER3IP1, IFI27, IFI44, IFI44L, IFI6, IFIT1, IFIT2, IFIT3, IFIT5, IFITM1, IFITM10, IFITM2, IFITM3, IFNGR1, IFRD2, IFT140, IFT20, IFT27, IGF2R, IGFBP2, IL10RB, IL1R2, IL3RA, IL6R, IMPA2, IMPDH1, INAFM2, INHBB, INO80E, INPP5F, INPP5K, INTS9, IQCC, IQSEC2, IRF2BP1, IRX3, ISG15, ISYNA1, ITGA3, ITGB4, ITGB5, ITM2B, ITPA, ITPR1, IYD, JAG2, JAKMIP3, JDP2, JMJD1C, JMJD8, JRK, JRKL, KAT8, KATNA1, KATNBL1, KCNAB1, KCNH3, KCNJ16, KCNK5, KCTD7, KDELR3, KDM1B, KDM4B, KDM5B, KDSR, KIAA0319, KIF22, KIFC2, KLC4, KLF16, KLF2, KLHDC2, KLHDC8A, KLHL22, KLHL29, KLK11, KNDC1, KRABD2, KREMEN1, KRT10, KRT15, LAMB1, LAMB2, LAMB3, LAMP1, LAMP3, LAMTOR2, LAMTOR4, LAP3, LARP6, LARS2, LBR, LDOC1, LEMD2, LENG8, LFNG, LIAS, LIG1, LMAN2, LMBRD1, LMCD1, LMNA, LMNB2, LMTK1, LNX2, LONP1, LONRF2, LOXHD1, LOXL4, LPCAT1, LPCAT4, LRG1, LRGUK, LRP5, LRPAP1, LRRC43, LRRC45, LRRC49, LRRC56, LRRC61, LRRC71, LRRC74B, LRRC8E, LSM14B, LSM7, LTB4R, LTBP4, LTF, LYPD3, LYPLA2, LYRM4, MACROD1, MAEA, MAFK, MAGOH, MALT1, MAN1B1, MANBA, MANBAL, MANF, MANSC1, MAOB, MAP1LC3A, MAP2K7, MAP3K3, MAP9, MAPK15, MAPRE3, MARVELD2, MASP2, MATN2, MB, MCEE, MCF2L, MCM4, MCOLN1, MEA1, MED10, MED11, MEGF11, MEGF6, MEGF8, MEIG1, MEN1, METTL25B, MFAP2, MFSD8, MGMT, MIB2, MIF, MIF4GD, MKKS, MLF1, MLH3, MMAA, MMP14, MMP24, MNDA, MNMIP1, MOGS, MORN1, MORN5, MPG, MPND, MRLN, MRPL15, MRPL2, MRPL24, MRPL28, MRPL33, MRPL34, MRPL38, MRPL41, MRPL52, MRPL55, MRPS26, MRPS34, MSH2, MSLN, MSRA, MSRB3, MT1X, MTA1, MTERF2, MTFR1, MTHFD2L, MTHFS, MTMR7, MTPN, MTURN, MUL1, MVK, MX1, MX2, MXI1, MXRA5, MYD88, MYDGF, MYG1, MYH10, MYO15B, MZF1, MZT1, NAA38, NAPRT, NAT9, NBEAL2, NCLN, NDFIP2, NDOR1, NDST2, NDUFA1, NDUFA11, NDUFA13, NDUFA2, NDUFA3, NDUFA8, NDUFAB1, NDUFB1, NDUFB10, NDUFB6, NDUFB7, NDUFB8, NDUFC1, NDUFS4, NDUFS6, NDUFV1, NECAP1, NEIL1, NEIL2, NELFB, NELL2, NEURL4, NHLRC4, NHP2, NINL, NIPSNAP3B, NKAP, NME5, NMNAT3, NOL3, NOSIP, NOTCH3, NPM2, NPNT, NPR2, NR1H2, NR2F6, NRBP2, NRIP2, NT5C, NT5DC2, NTMT1, NTN1, NUDT1, NUDT13, NUDT14, NUDT16L1, NYNRIN, OAF, OAS1, OAS2, OAS3, OASL, OAZ2, OBSL1, OCIAD2, OCRL, OGFOD2, OGFRL1, OLFML2A, OR14J1, OR1A1, OR1I1, OR2M3, OR5AS1, OR5H14, ORAI1, OSBPL2, OSGIN1, OSGIN2, OSTC, OVOL2, P4HTM, PABPC1L, PACSIN3, PAGR1, PANK4, PANX2, PAPLN, PAPSS2, PAQR7, PARP14, PARP9, PAX6, PBOV1, PBX1, PBXIP1, PC, PCBD1, PCBD2, PCDH1, PCDHB1, PCDHB11, PCDHB14, PCDHB16, PCDHGC3, PCED1A, PCGF3, PCIF1, PCSK5, PDAP1, PDCL3, PDE5A, PDE7B, PDGFC, PDIA4, PDLIM4, PEPD, PET100, PEX10, PEX11G, PEX5, PEX6, PFDN2, PFDN6, PGAP3, PGRMC1, PHF13, PHGDH, PHKA2, PHLDA3, PHOSPHO1, PHYH, PHYHD1, PI3, PIAS4, PICK1, PID1, PIEZO2, PIGG, PIGN, PIGT, PIGX, PIH1D1, PIK3AP1, PIK3IP1, PIK3R2, PIM3, PINK1, PKD1L3, PKIG, PKP3, PLA2G10, PLA2G6, PLA2R1, PLCD1, PLD2, PLEKHG1, PLEKHG7, PLEKHM2, PLGLB2, PLIN4, PLK3, PMM1, PMVK, PNPLA6, PNPLA7, POFUT2, POLM, POLR2A, POLR2B, POLR2F, POLR2I, POLR2J, POLR2L, POMGNT1, POMK, POR, POU2AF3, PPM1F, PPOX, PPP1R26, PPP1R3E, PPP1R42, PPP4C, PQBP1, PRADC1, PRAF2, PRCP, PRDX2, PRDX4, PRICKLE2, PRIMPOL, PRKAG2, PRKCD, PRKDC, PROCA1, PROS1, PRPF18, PRPF31, PRPS1, PRRT2, PRRT3, PRSS22, PRSS8, PSMB3, PSPH, PTGR1, PTK6, PTK7, PTOV1, PTPDC1, PTPRF, PTPRN2, PTPRS, PTPRZ1, PTRHD1, PTS, PUS1, PWWP2B, PYCR2, PYGB, PYGL, PYROXD2, PZP, QSOX1, R3HCC1, RAB15, RAB17, RAB19, RAB33B, RAB40B, RAB40C, RABAC1, RABEP2, RAD9A, RANBP1, RAP1GAP, RAPGEF3, RAVER1, RBFOX1, RBKS, RBM15, RBM20, RBMXL1, RBP1, REEP4, REEP6, RER1, RERG, RETSAT, RFX1, RGL2, RGL3, RGL4, RGR, RGS1, RHOT2, RIGI, RIIAD1, RILP, RMND1, RNASE4, RNASEH2C, RNASET2, RNF167, RNF26, RNF39, RNLS, ROGDI, ROMO1, RORC, RPGR, RPL26L1, RPL35, RPL36, RPL5, RPLP1, RPS19BP1, RPS21, RPS28, RPS6KB2, RPTN, RRS1, RSAD1, RSAD2, RTP4, RTTN, RUSF1, RXRB, S100A4, SAMD8, SAMD9, SAMD9L, SAMHD1, SART1, SCAMP5, SCAND1, SCARB2, SCARF2, SCGB1A1, SCGB2A1, SCGB3A1, SCN2A, SCN4B, SCNN1B, SCRN2, SCUBE3, SDC1, SDCBP2, SDHAF4, SDR16C5, SEC11C, SEC14L2, SEC14L3, SEC14L5, SEC61A2, SEC61B, SEMA3E, SEMA4B, SEMA5A, SERAC1, SERPINB11, SERPINB6, SERPINF1, SERPING1, SF3B5, SGSM2, SH2B1, SH3BP5L, SH3RF3, SHANK3, SHF, SIGLEC1, SIL1, SIRT7, SIX5, SLC11A2, SLC12A9, SLC13A4, SLC16A3, SLC18B1, SLC19A2, SLC1A1, SLC22A15, SLC22A5, SLC23A1, SLC23A2, SLC25A1, SLC25A10, SLC25A11, SLC25A27, SLC25A29, SLC25A38, SLC25A6, SLC26A11, SLC27A2, SLC29A1, SLC2A4RG, SLC2A8, SLC34A3, SLC35A3, SLC35B3, SLC36A4, SLC37A4, SLC38A10, SLC39A1, SLC39A6, SLC45A3, SLC45A4, SLC46A3, SLC48A1, SLC4A11, SLC4A8, SLC67A1, SLC6A1, SLC75A1, SLC7A6, SLC9A3, SLC9D1, SLIRP, SLITRK6, SLX1B, SMAD9, SMARCD3, SMIM20, SMIM22, SMIM5, SNED1, SNRPB, SNRPC, SNU13, SNX21, SOX12, SOX21, SOX9, SP4, SP8, SPAG7, SPAG8, SPARCL1, SPAST, SPATA20, SPATA31G1, SPATS1, SPDYE1, SPDYE5, SPEF1, SPINT2, SPMIP6, SPNS1, SPON2, SPPL2B, SPSB2, SPSB3, SPTBN4, SPTLC1, SQLE, SRP9, SRSF12, SS18L1, SSNA1, SSR4, ST3GAL4, ST6GALNAC2, ST6GALNAC6, STAT1, STEAP3, STK11, STK16, STRA6, STRADA, STT3A, STUB1, STX10, SULF2, SULT1E1, SULT2B1, SUN2, SUSD4, SVOPL, SYNGR1, SYT2, SYT7, TAF13, TAF6L, TAF9B, TATDN1, TBC1D10A, TBC1D3L, TBCB, TBK1, TBL1X, TCEA2, TCEAL1, TCEAL3, TCFL5, TCN1, TCOF1, TEAD3, TECPR1, TFAP4, TFEC, TFF3, TFPI2, THBS3, THOC7, THRB, THSD4, TIMM13, TIMM44, TIMP3, TIPE3, TJP2, TLE2, TLR5, TM7SF2, TMA7, TMC4, TMCC2, TMED1, TMED9, TMEM107, TMEM115, TMEM120A, TMEM120B, TMEM126A, TMEM14A, TMEM167B, TMEM190, TMEM205, TMEM208, TMEM259, TMEM38B, TMEM43, TMEM44, TMEM45B, TMEM67, TMEM80, TMEM87B, TMEM8B, TMEM9, TMPPE, TNFRSF10D, TNFSF13B, TNIP2, TNS2, TOLLIP, TOMM7, TOR4A, TP53I3, TP73, TPM2, TPP2, TPRA1, TPST1, TRAPPC2L, TRIM22, TRIM3, TRIM69, TRIM8, TRIP10, TRIP6, TRMT112, TRMT61B, TRMU, TRNT1, TRPT1, TSC1, TSC2, TSEN15, TSHR, TSHZ3, TSPAN11, TSPAN12, TSPAN15, TSPAN8, TSPAN9, TSPO, TSSC4, TSTD1, TTC14, TTN, TUSC3, TXNDC12, TXNDC15, TXNDC8, TXNRD3, TYSND1, UBE2H, UBE2J2, UBE2L6, UBTD1, UBXN1, UBXN6, UCN3, ULK1, UNC45A, UNC50, UNC5B, UQCC3, UQCC5, UQCR11, UQCRHL, UROD, USE1, USP18, VAMP1, VARS2, VAT1, VCPKMT, VEGFB, VIPR1, VKORC1L1, VMAC, VMO1, VPS16, VPS28, VPS37C, VPS4A, VPS72, VSIG2, VSTM2L, VWA1, VWA2, VWF, WDR27, WDR46, WFDC6, WFS1, WLS, WNT4, WNT5A, WNT7B, WWOX, XAB2, XAF1, XTBD1, XYLT2, YIF1A, YIPF2, YPEL3, YY2, ZBED6, ZBTB22, ZBTB48, ZCWPW1, ZDBF2, ZDHHC1, ZDHHC23, ZDHHC8, ZDHHC9, ZFP36, ZFP41, ZFYVE19, ZFYVE27, ZGPAT, ZMAT1, ZNF136, ZNF219, ZNF287, ZNF316, ZNF425, ZNF428, ZNF483, ZNF512B, ZNF513, ZNF577, ZNF600, ZNF622, ZNF628, ZNF787, ZNF789, ZNF846, ZNF865, ZNF888, ZSCAN18, ZSWIM7
